Paper: PMC9775973
Source: Rummagene, which extracts columns of genes from supplementary tables. Genes are given as human symbols even where the study used another organism, and not in the table's order.

Column: biomedicines-10-03085.nxml--Gene_Gene_ID
Genes (5): IRF1, PSMB8, RPL15, TRIM22, UBD
